Source: Rummagene, which extracts columns of genes from supplementary tables. Genes are given as human symbols even where the study used another organism, and not in the table's order.

Genes (57): ADH1B, ALDH1B1, ANKRD1, ASPN, CCNA2, CDC20, CHPF, CHSY3, COL10A1, COL11A1, DACT1, DDX3Y, ECM2, EDIL3, EGR2, ENPP5, FNDC1, FOSB, GAL, HAPLN1, HAS2, HBEGF, IGFBP7, IL6, ITGA8, LAMA1, LAPTM5, LHX8, LIF, LMOD1, LY96, NAV3, NEXN, NRP2, NTF3, PDE3A, PDE5A, PLK1, POM121C, POSTN, PRICKLE1, PTGFR, PTGIS, RCAN2, RGCC, RPS4Y1, SAMSN1, SCIN, TAGLN, TBX1, TNC, TNFRSF9, TNFSF4, TOP2A, TWF1, VCAN, ZFHX4
Column: pone.0340960.s001.xlsx-Sheet1-node_name

Genes (172): ABCA1, ABCC4, ABCG1, ABCG2, ACACA, ACHE, ACP3, ADRB2, AHR, AHSA1, AKR1B1, AKT1, ALDH2, ALDH3A1, ALOX5, AR, BAX, BCL2, BCL2L1, BIRC5, C1R, CASP3, CASP7, CASP8, CASP9, CAV1, CCL2, CCNB1, CCND1, CD40LG, CDK1, CDK4, CDKN1A, CETP, CHEK2, CHUK, CLDN4, COL1A1, COL1A2, COL3A1, CRP, CTNNB1, CTSD, CXCL10, CXCL11, CXCL2, CXCL8, CYP1A1, CYP1A2, CYP1B1, CYP3A4, DCAF5, DIO1, DPP4, E2F1, E2F2, EGF, EGFR, EIF6, ELK1, ERBB3, F2, F3, F7, FASN, FOS, G6PD, GABRA1, GJA1, GLB1, GSTM1, GSTM2, GSTP1, HAS2, HIF1A, HK2, HMOX1, HSF1, HSPA5, HSPB1, ICAM1, IFNG, IGF2, IGFBP3, IL10, IL1A, IL1B, IL2, IL6, INSR, IRF1, JUN, KCNK10, KCNK2, MAOB, MAPK1, MGAM, MMP1, MMP10, MMP2, MMP3, MMP9, MPO, MYC, NCF1, NCOA2, NFE2L2, NFKBIA, NKX3-1, NOS3, NPEPPS, NQO1, NR1I2, NR1I3, NR3C2, ODC1, PARP1, PCNA, PCOLCE, PECAM1, PGR, PKIA, PLA2G4A, PLAT, PLAU, PON1, PPARA, PPARD, PPARG, PRKCA, PRKCB, PRKCD, PRKCE, PRSS1, PSMD3, PTGER3, PTGES, PTGES2, PTGS1, PTGS2, RAF1, RASA1, RASSF1, RB1, RELA, RUNX1T1, RUNX2, RXRA, SCN5A, SELE, SELP, SERPINE1, SLC2A4, SLC6A2, SOD1, SPP1, STAT1, SULT1E1, TGFB1, THBD, TNF, TNFRSF1A, TNFRSF1B, TOP1, TOP2A, TOP2B, TP53, TRPV1, UCP2, VCAM1, VEGFA, XDH
Column: pone.0340960.s003.xlsx-Sheet1-Symbol

Paper: PMC12810848
